Source: Rummagene, which extracts columns of genes from supplementary tables. Genes are given as human symbols even where the study used another organism, and not in the table's order.

Genes (46): BACH2, BATF, CBLB, CD40, CD58, CD6, CD86, CLEC16A, CYP24A1, CYP27B1, DKKL1, EOMES, EVI5, GALC, HHEX, IL12A, IL12B, IL22RA2, IL2RA, IL7, IL7R, INAVA, IRF8, MALT1, MAPK1, MERTK, MMEL1, MPV17L2, MYB, MYC, PLEK, PTGER4, RGS1, SCO2, SP140, STAT3, TAGAP, THEMIS, TMEM39A, TNFRSF1A, TNFSF14, TYK2, VCAM1, ZFP36L1, ZMIZ1, ZNF746
Column: supp_2.4.e87_SUPPLEMENTAL_DATA.docx-2-Gene
Caption: Data Supplement

Paper: PMC4974846
